Paper: PMC13811864
Source: Rummagene, which extracts columns of genes from supplementary tables. Genes are given as human symbols even where the study used another organism, and not in the table's order.

Column: v1.xml-TABLE_2-Antibody_target
Genes (6): CD163 CD8A CD68 HMGB1 FCER2 CD86
